Paper: PMC9790656
Gene lists read by software from the paper's tables and supplementary files (Rummagene). Names were converted to human gene symbols, whatever the organism studied; row order is not kept.

Column: PATH-257-68-s006.xls-ngs-Table_S1_Summary_of_the_targeted_genes_and_exon_regions_tested_in_the_NGS_analysis
Caption: Table S1. Summary of the targeted genes and exon regions tested in the NGS analysis  Click here for additional data file
Genes (48): ATM, APC, AKT1, KMT2C, ARID2, PCLO, KMT2D, POLD1, FLT3, TP53, MET, BRAF, LRP1B, CSMD1, MAP2K7, DCC, DLC1, AMER1, CTNNB1, BRCA2, KRAS, RNF43, SYNE1, FAT1, NRAS, MSH2, MLH1, GNAS, EGFR, HRAS, SMAD4, MSH6, ROBO1, FAT4, PIK3CA, SETD2, IRS2, ERBB2, CDKN2A, ARID1A, NOTCH1, SMAD2, POLE, DAPK1, FBXW7, TCF7L2, SOX9, PTEN
